Paper: PMC10550789
Gene lists read by software from the paper's tables and supplementary files (Rummagene). Names were converted to human gene symbols, whatever the organism studied; row order is not kept.

Column: bsr-43-bsr20222591.nxml--E3_ligase
Caption: stability (Tables 1 and 2) and are aberrantly expressed in several types of cancer (**Table 4**)  Aberrant expression of E3 ligases and DUBs regulating replication fork stability in cancersMDM2RAD18SPOPRFWD3TRAIPCRL4Cdt2USP1USP7USP36
Genes (13): SPOP, KITLG, FANCL, MDM2, OBI1, CUL2, RAD18, PRPF19, RFWD3, IL17RB, SIAH2, TRAIP, RNF168

Column: bsr-43-bsr20222591.nxml--Deubiquitinase
Genes (5): USP1, USP10, USP36, USP11, USP7
